Paper: PMC11632615
Gene lists read by software from the paper's tables and supplementary files (Rummagene). Names were converted to human gene symbols, whatever the organism studied; row order is not kept.

Column: lqae162_supplemental_file.pdf-0-Gene_Panel_in_AudiPanel_Version_7_Laboratory_of_Physiology_and_Genetics_of_Hearing_INGEBI_CONICET
Genes (16): ABHD12, ACTB, ACTG1, ADCY1, ADGRV1, AIFM1, ALMS1, AMMECR1, ANKH, ATP1A3, ATP2B2, ATP6V0A4, ATP6V1B1, ATP6V1B2, BCS1L, BDP1

Column: lqae162_supplemental_file.pdf-1-BSND
Genes (19): BTD, CABP2, CACNA1D, CCDC50, CD164, CDC14A, CDH23, CEACAM16, CEP250, CEP78, CHD7, CHSY1, CIB2, CISD2, CLDN14, CLDN9, CLPP, CLRN1, CLRN2

Column: lqae162_supplemental_file.pdf-2-COL11A1
Genes (19): COL11A2, COL2A1, COL4A3, COL4A4, COL4A5, COL4A6, COL9A1, COL9A2, COL9A3, CRYM, DCAF17, DCDC2, DIABLO, DIAPH1, DIAPH3, DLX5, DMXL2, DNMT1, DSPP

Column: lqae162_supplemental_file.pdf-3-EDN3
Genes (20): EDNRB, ELMOD3, EPS8, EPS8L2, ERAL1, ESPN, ESRP1, ESRRB, EYA1, EYA4, FDXR, FGF3, FGFR1, FGFR2, FGFR3, FITM2, FOXI1, GAB1, GATA3, GIPC3

Column: lqae162_supplemental_file.pdf-4-GJB2
Genes (22): GJB3, GJB6, GPRASP2, GPSM2, GREB1L, GRHL2, GRXCR1, GRXCR2, GSDME, HARS2, HGF, HOMER2, HOXA2, HOXB1, HSD17B4, IFNLR1, ILDR1, KARS1, KCNE1, KCNJ10, KCNQ1, KCNQ4

Column: lqae162_supplemental_file.pdf-5-KITLG
Genes (21): KMT2D, LARS2, LHFPL5, LHX3, LMX1A, LOXHD1, LOXL3, LRP2, LRTOMT, MAN2B1, MAP1B, MARVELD2, MASP1, MCM2, MET, MGP, MITF, MPZ, MPZL2, MSRB3, MYH14

Column: lqae162_supplemental_file.pdf-6-MYH9
Genes (16): MYO15A, MYO3A, MYO6, MYO7A, NARS2, NDP, NEFL, NF2, NLRP3, NR2F1, OPA1, OSBPL2, OTOF, OTOGL, P2RX2, PAX1

Column: lqae162_supplemental_file.pdf-7-PAX3
Genes (19): PCDH15, PDE1C, PDZD7, PEX1, PEX26, PEX6, PJVK, PLS1, PMP22, PNPT1, POLR1B, POLR1C, POLR1D, POU3F4, POU4F3, PPIP5K2, PRPS1, PTPRQ, RAI1

Column: lqae162_supplemental_file.pdf-8-RDX
Genes (23): REST, RIPOR2, ROR1, S1PR2, SCD5, SEMA3E, SERPINB6, SIX1, SIX2, SIX5, SLC12A2, SLC17A8, SLC19A2, SLC22A4, SLC26A4, SLC26A5, SLC33A1, SLC44A4, SLC4A11, SLC52A2, SLC52A3, SLITRK6, SMPX

Column: lqae162_supplemental_file.pdf-9-SNAI2
Genes (20): AFG2A, SOX10, SPNS2, SUCLA2, SYNE4, TBC1D24, TBL1X, TBX1, TCOF1, TFAP2A, TIMM8A, TJP2, TMC1, TMEM126A, TMEM132E, TMIE, TMPRSS3, TNC, TPRN, TRIOBP

Column: lqae162_supplemental_file.pdf-10-TRRAP
Genes (9): TSPEAR, TUBB4B, TWNK, USH1C, USH1G, USH2A, WBP2, WFS1, WHRN
